Paper: PMC7583801
Source: Rummagene, which extracts columns of genes from supplementary tables. Genes are given as human symbols even where the study used another organism, and not in the table's order.

Column: ijms-21-07109.nxml--Ion_Channel_GPCR_or_Protein
Caption: of the research currently available on Ca2+-dependent cellular actions and cilia are tissue-specific processes (**Table 1**)  Tabular summary of ciliary Ca2+ channels and GPCRs and their functional role in various organ systemsPC-1PC-2CaMTRPV2TRPC1TRPV4TRPV6Kif3a
Genes (5): TRPV4, TRPV2, TRPC1, CALM3, TRPV6
